Paper: PMC10923849
Source: Rummagene, which extracts columns of genes from supplementary tables. Genes are given as human symbols even where the study used another organism, and not in the table's order.

Column: main.nxml-Table_1-Market_Player
Genes (6): BAG6, C6orf47, CLIC1, GPANK1, PRB3, PSMD1
